Paper: PMC3534603
Gene lists read by software from the paper's tables and supplementary files (Rummagene). Names were converted to human gene symbols, whatever the organism studied; row order is not kept.

Column: 1471-2164-13-551.nxml--Generation
Caption: 6 LTI females and 6 LTI males to 6 DD females to produce the F**1**  Number of animals in each generation of the AIL pedigreesF0F1F2F3F4F5F6F7
Genes (5): ATP5PF F7 F3 F2 F5
